Paper: PMC7614256
Gene lists read by software from the paper's tables and supplementary files (Rummagene). Names were converted to human gene symbols, whatever the organism studied; row order is not kept.

Column: EMS156571-supplement-Supplementary_dataset.xlsx-Sheet1-Unnamed_17; EMS156571-supplement-Supplementary_dataset.xlsx-Sheet3-Unnamed_7
Caption: CRBN, while other members of the CRL4CRBN ligase complex were not affected (Fig. 1C, **Supplementary Dataset**)
Genes (5): CRBN CUL2 VHL BRD3 ELOB

Column: EMS156571-supplement-Supplementary_dataset.xlsx-Sheet3-Unnamed_1
Caption: CRBN, while other members of the CRL4CRBN ligase complex were not affected (Fig. 1C, **Supplementary Dataset**)
Genes (6): CAND2 VHL CUL2 BRD3 ELOB CRBN
